Paper: PMC2212557
Gene lists read by software from the paper's tables and supplementary files (Rummagene). Names were converted to human gene symbols, whatever the organism studied; row order is not kept.

Column: ar2301.nxml--Unnamed_5
Caption: known or suspected roles in osteoblast and osteocyte differentiation and function. (Also see Table **6**)  Bone related-functions of a selection of differentially expressed genes in osteoarthritis boneBone remodeling, osteoblast: upregulated in osteoarthritis (OA) boneS100A4MMP25Bone remodeling, osteoblast: downregulated in OA boneMEPEIBSPMT2AADMSTC1IGFBP3GADD45BADAMTS4LTFDFBone remodeling, osteoclast: upregulated in OA boneADAM8CCR2RAC2CD14ANXA2GSNITGB2Bone remodeling, osteoclast: downregulated in OA bonePTENFOXP1PDE4AWNT pathway components and modulators: upregulated in OA boneWNT5BCTNNB1AKT3NHERF1WNT pathway components and modulators: downregulated in OA boneFZD3APCAXIN2TGF-β/bone morphogenic protein (BMP) pathway components and modulators: upregulated in OA boneACVR1SMAD3ID1RUNX2TGF-β/BMP pathway components and modulators: downregulated in OA boneTGFB1INHBABMP5FST
Genes (58): ADAM8, ADM, AFF2, AKT3, ALOX5, ANGPTL4, BHLHE40, BST1, CCR2, CLEC2B, CLEC4A, COL4A1, CORT, CRIM1, CRYAB, CSTA, CTSG, CYP1B1, FOSB, GADD45B, GALNT4, GDF15, GNA11, HILPDA, IBSP, ICAM3, IGFBP3, INSIG1, KLF6, LTB, MEPE, MFAP3L, MIF, MMP25, MT1G, MT2A, NHERF1, NR4A2, NUCB1, ORM1, PLIN2, PRKCD, PYCARD, RAB20, RAC2, S100A4, S100A6, SELL, SELP, SLC14A1, SNX9, SOD2, SRPX2, STC1, TFF3, TIMP4, TWIST1, YWHAG

Column: ar2301.nxml--Real-time_PCR
Genes (9): CD14, CTNNB1, FST, INHBA, ITGB2, PTEN, RUNX2, SMAD3, WNT5B

Column: ar2301.nxml--Unnamed_3
Genes (50): ACVR1, ALPL, ANXA2, APC, APOE, AXIN2, BMP5, CD14, CEBPB, CLU, COL1A2, CTNNB1, DAAM1, DCN, DMP1, EAF2, ENG, FGFR1, FOXP1, FST, FZD3, FZD8, GLI3, GSN, HDAC4, ID1, IGFBP7, IL6, INHBA, ITGB2, JUNB, KLF10, LRP1, LRP3, LTBP4, MGP, PTEN, PTGS2, RUNX2, SFRP5, SMAD3, SMAD4, SPARC, TAX1BP3, TCF20, TGFB1, TGFBR1, VEGFB, VEGFC, WNT5B

Column: ar2301.nxml--Symbol
Genes (26): ANXA2, CALCR, CFD, CITED2, COMMD8, CTBP2, EAF2, FOXP1, GRN, GSN, HDAC4, IFRD2, IKBKG, ITGA1, ITGB2, LGALS1, LGMN, LTF, MMP25, PDE4A, PKMYT1, PRKCG, TGFB1, TWF1, VCAM1, WNT5B
